Paper: PMC10766555
Gene lists read by software from the paper's tables and supplementary files (Rummagene). Names were converted to human gene symbols, whatever the organism studied; row order is not kept.

Column: CCR3-12-e8394-s001.xlsx-Sheet1-Unnamed_1
Caption: TNRC18 (Trinucleotide Repeat Containing 18 gene) segregated with disease status in the family (Table **S1**)  Table S1  Click here for additional data file
Genes (6): ERLEC1 KIR3DL1 LCE2A LIPN PRDM7 TNRC18

Column: CCR3-12-e8394-s002.docx-0-Table_S2-_Reported_disease-associated_Val_Ile_and_Ile_Val_changes_caused_by_mutations_in_some_gene
Caption: Val mutations that are the putative cause of various diseases have been reported (Table **S2**)  Table S2  Click here for additional data file
Genes (11): ABCA4 ATL1 NPAS3 PRNP RPGR SLC4A11 SOD1 SPAST SPG11 TGFBI TTR
